Paper: PMC2704575
Gene lists read by software from the paper's tables and supplementary files (Rummagene). Names were converted to human gene symbols, whatever the organism studied; row order is not kept.

Column: v1.xml-Table_2-Symbol
Genes (52): LTA, NPPA, F7, GNB3, TNF, CCL11, SERPINE1, C5, FGB, ACE, F5, ICAM1, AGT, MMP3, MTHFR, NOS3, SCGB1A1, ADD1, IL1B, AGTR1, IL6, VDR, CTLA4, SELP, TGFB1, CCR3, IL13, IL9, MS4A2, CCR5, F2, IL1A, CCR2, IL4, C3, ADRB2, LTC4S, IL5RA, SELE, CXCL12, CD14, SCNN1A, CBS, GC, CSF2, NOS2, IL4R, IL10, ITGA2, TCF7, ITGB3, VCAM1
